Source: Rummagene, which extracts columns of genes from supplementary tables. Genes are given as human symbols even where the study used another organism, and not in the table's order.

Genes (5): ALK, CDK4, ESR1, KIT, PIK3CA
Column: ijms-25-11322.nxml-Table_3-Targetable_Mutation

Paper: PMC11508622
